Paper: PMC4021436
Source: Rummagene, which extracts columns of genes from supplementary tables. Genes are given as human symbols even where the study used another organism, and not in the table's order.

Column: 1471-2156-15-46.nxml--Human_ortholog
Caption: less than 30% of that of flies not subjected to heat shock (control). Figure **2**  Disease-related reduced-lifespan genesCASP9HNF4alphaCAPN3ELAVL4RNF4ATL1MLK2PLK1SSRP1FXR1PEX16ATP6V0A4SPOPATRXLMNATUFMUNC13DSMOXGRINAFRK
Genes (20): ATL1, CASP9, ATRX, HNF4A, SPOP, PEX16, TUFM, CAPN3, FXR1, GRINA, RNF4, MAP3K10, UNC13D, PLK1, FRK, ATP6V0A4, SSRP1, SMOX, LMNA, ELAVL4
